Source: Rummagene, which extracts columns of genes from supplementary tables. Genes are given as human symbols even where the study used another organism, and not in the table's order.

Genes (21): PIK3R1, RB1, PPP2R1A, KDM6A, ATM, FANCD2, CARD11, HNF1A, GNAS, ARID1A, GATA3, GRIN2A, FBXW7, TP53, SMAD4, SLC7A8, SMARCA4, MSH2, NOTCH2, KRAS, KMT2D
Column: oncotarget-07-54526-s002.docx-0-Gene
Caption: Targeted NGS sequencing revealed that 83 pathogenic alterations were identified in 21 genes. (**Supplementary Table S1**)

Genes (18): KDM6A, GNAS, RB1, PPP2R1A, GATA3, CARD11, TP53, PIK3R1, FANCD2, MSH2, ATM, KMT2D, FBXW7, HNF1A, KRAS, SMARCA4, SMAD4, NOTCH2
Column: oncotarget-07-54526.nxml--Gene
Caption: Targeted NGS sequencing revealed that 83 pathogenic alterations were identified in 2**1**  EUS FNA pathogenic alteration spectrum in 29 patientsKRASTP53SMAD4GNASARID1aNOTCH2KMT2DKDM6AHNF1ACARD11SMARCA4PPP2R1APIK3R1SCL7A8MSH2RB1ATMFANCD2FBXW7GATA3GRINDA

Paper: PMC5342360
